Gene lists read by software from the paper's tables and supplementary files (Rummagene). Names were converted to human gene symbols, whatever the organism studied; row order is not kept.

Genes (6): ACAN MMP12 FBN2 DCN COL3A1 COL12A1
Column: BJO-2-414.nxml--Unnamed_1
Caption: summary statistics from the genome-wide analyses performed using the KPRB and UK Biobank data (**Table II**)  Validation of candidate gene studiesGeneACANDCNCOL12A1MMP12COL3A1FBN2

Paper: PMC8244791
